Paper: PMC9440217
Source: Rummagene, which extracts columns of genes from supplementary tables. Genes are given as human symbols even where the study used another organism, and not in the table's order.

Column: 41408_2022_718_MOESM8_ESM.xlsx-Feuil1-Gene_name
Caption: Table S7. List of relevant genes involved in malignant hematological diseases
Genes (305): AFF3, IGLL1, SF3B1, MUC4, TBL1XR1, TET2, BIRC3, ABL2, FAT1, CD200, H3C4, L3MBTL1, MAL, CSF3R, SLX4IP, MLF1, MPL, PER1, ARHGAP26, PPM1D, LUC7L2, ERG, MLLT10, CEBPG, PIK3AP1, H4C4, PML, ASMTL, CLTCL1, CBL, TRD, MSI2, CHFR, RAD21, CTNNA1, ATRIP, TOX, RB1, POM121, TAL1, EZH2, NUP98, NUP214, LRP6, MYO18A, MYH11, ARNT, CALR, BCORL1, CUX1, NRAS, MYCN, ARID5B, BTK, ZNF384, H2AX, PAX5, PICALM, AR, DHX30, ETFDH, BTLA, NOL4L, PHF6, BCL11B, NR3C2, LLGL2, SH2B3, SOX5, MYBL2, PBX1, GATA2, MGA, MSH2, CD79B, MLLT3, STAG2, FLT3, RBBP6, IL3, ADD3, KIF3B, DHX15, ASXL2, SRSF2, TNFRSF17, BRAF, RPL5, ELN, PTPRC, NR3C1, PLCG2, RPN1, CSNK1A1, MAPK1, EGLN1, RUNX2, EED, KMT2E, TAL2, FOXO3, HIPK1, SF1, NOTCH1, EBF1, CNTRL, MYB, CSF1R, TLX1, LTK, RPS14, EP300, APC, HMGA2, HOXA11, DACH1, BTG1, INPP5D, RABEP1, CEBPE, MLLT11, EGR1, SF3A1, PRPF8, PRDM16, PRKG1, NTRK3, ELL, H2AC7, MEN1, PAN3, HRAS, TRPS1, SPRED1, IGF2BP1, CREBBP, MEF2D, RASSF3, RPL22, PIGA, WT1, GUCY1B1, RAG2, ZNF521, RELN, PIK3CA, ZBTB16, SUZ12, ZCCHC7, DNMT1, MRTFA, SLCO1B3, MAP2K1, CCDC6, NIN, FAT4, IKZF3, XPO1, DKC1, POM121C, DUX4, U2AF2, TCF4, FHIT, ERCC2, CDC25A, VPREB1, NSD1, FUS, TET1, SSBP2, TRA, PDGFRA, RNF213, IGH, TNFSF10, ATM, PAG1, IKZF1, KDM6A, REL, FIP1L1, CHIC2, SET, BCOR, CSF2RA, UTY, CRLF2, ALK, SPECC1, ID4, KRAS, TERT, BRINP3, NPM1, MNX1, SPARC, TRIM35, JARID2, RNF217, ZC3H18, HOXA13, RBM22, SERP2, LMO1, TPO, NF1, AFF1, CCND1, ABL1, PCM1, MRE11, CDKN2A, TRB, CSMD2, IL3RA, IL7R, TLX3, ZMYM2, SYK, KAT6A, AEBP2, DEK, SGK2, TES, BCL2L14, HLF, P2RY8, FOXP1, ATP10A, SMC3, SETD2, ASXL1, PTPN11, BRD1, U2AF1, FGFR1, GRIA1, GATA1, BAALC, IDH1, RBM15, DIAPH1, RARA, ADARB2, RAG1, RUNX1T1, SOCS2, RPL10, SBDS, JAK1, DNMT3A, RANBP17, CEBPA, EPOR, CNOT3, TP53, CEP43, FOXN3, ACSL6, HIP1, ENAH, EPHA7, SEC63, LEF1, POT1, MYC, HOXD13, SMC1A, BCL2, HNRNPK, BCAT1, AUTS2, MECOM, PRPF40B, IKZF2, KIT, ACP1, JAK3, PDGFRB, PTPRT, ZRSR2, BCR, AFDN, LAMB1, LCK, SOCS3, IRF4, CBFB, KMT2C, HOXD11, CDKN1B, RASSF1, ADRB2, SETBP1, IDH2, SALL3, HBS1L, STIL, HSPA9, PDE4DIP, TYK2, BCL11A, RCOR1, DDX41
